Paper: PMC7882882
Gene lists read by software from the paper's tables and supplementary files (Rummagene). Names were converted to human gene symbols, whatever the organism studied; row order is not kept.

Column: Supplementary_Data3.xlsx-Sheet1-Unnamed_1
Caption: parent network. Subsequently, the lncRNA-mRNA interaction network was obtained by combining these two networks (**Table SII**)  Supporting Data
Genes (2138): PSMA3, LCK, TMEM71, SAV1, PCBP2, MLLT6, LGALS7, LCP2, RGPD3, MYOF, TNFRSF10D, DAZAP2, SPATS2, RETSAT, CCR1, SNRPD1, RPSA, SIRT7, WDR46, PLG, GPR137B, TUBA1A, TRIM54, PTK2, PHGDH, ZNF417, ALDH3B2, RELN, BDH2, NMNAT1, NOD2, IRF8, PRDM14, DOCK2, UTP14A, RPL32, LTBP1, ZNF598, UXT, THUMPD1, PAEP, ELAVL1, STAMBP, SCNN1G, NECAB3, CCDC88A, RIMKLB, TRIM37, MEAK7, TALDO1, TRIM23, SLC4A4, JAK2, TAF9, KRT31, RPS2, USP53, GNB3, KAT7, SMC1A, REEP4, RAP1GDS1, TP63, PEX5, VPS36, TRIM65, ZRANB1, BEX3, NCR1, LOXL4, TTC17, SF3B3, SART1, JUND, NLRC3, PABPC4, BUD23, CDK7, SHB, SMARCD1, BLTP3A, RPS6KA5, UBTF, WT1, SIAH1, PCM1, TUBB8, TMEM14B, MGAT5, RAB20, COL24A1, RNF2, SATB2, WDR74, RPL35A, UNC119, TSR1, ZNF318, TOR1AIP1, TNFSF10, CFAP36, UBXN7, PARD6B, MBNL1, TRIP11, MUC1, NAPG, RHOXF2, ADAM19, RYK, YARS2, TAF1, SPOCK1, PIP, USPL1, GAPDH, SH2B3, PIP4K2A, TRIM9, CD247, MRPL43, RUVBL2, MTOR, TIMP3, KIT, PEA15, RS1, TESK2, XBP1, MRTO4, SH3KBP1, MET, HMGA1, TWIST2, NAB2, RAD18, MAP4, UGT1A10, THY1, SSB, HTR3A, RAF1, ZBTB24, TCEANC, RSPRY1, TPTE2, GNG11, TCOF1, PIGS, TRIB2, RPL11, ZMYM4, PALLD, TRIP6, PRKCB, STAU1, H2BC9, STIM2, UBQLN2, SNRPD3, MAGEB2, RPS20, MIDN, NUP155, USP28, NUP214, SNX27, IGFBP3, FOXF1, WDR83, GNG12, TRRAP, PIK3R3, SLC30A3, MYCBP2, YAF2, SLC35B4, PLCL2, MAF, ZNF579, REXO4, SGTB, MYH6, FAT1, TRA2B, PAXIP1, RBMX, SGO2, SNRPG, STK16, PCBD2, SNRPB2, ABCD2, HSP90AA1, TNFRSF13B, RHOC, FN1, SLC30A4, RBBP7, KBTBD7, PRG2, NCAPD2, GTF2F1, SNRNP70, RBM15B, PSMB1, IMPDH1, NKX2-1, VPS29, TSNARE1, LAMTOR2, PLS1, SUMO4, TPH2, PALM2AKAP2, MCM2, WIPF1, STK40, APP, ZFP41, TFAP2B, GNG2, ZUP1, PAK2, WDR5, BUB1, NUDCD3, SIGLEC1, TPST2, LGALS1, EPSTI1, SHANK2, UTP18, NSF, IKBKB, HYAL3, TARS1, LAP3, ZNG1A, SNRPA, PTPRF, POGZ, EDN1, CD28, KLF6, PTPRCAP, PTGES3, TEX11, GNAI3, MANBA, MAP3K4, SETD7, COL3A1, POLR2E, MTREX, TBC1D25, SEC13, SH2D1A, WDR18, SPSB4, PBRM1, OGDH, HIRA, SKIL, RFC3, NOP56, SCIN, TNR, TAF2, ZGPAT, NSD3, KLHL13, CSNK2A1, LGALS13, ZSCAN32, MAP3K7, ZC3H10, THBS3, YAP1, PLEC, CFB, ICMT, PAG1, MEIS1, PEX19, IL18R1, LSM8, PRAP1, SRRM1, CD58, RPL18A, SMAD4, PRAM1, SRSF12, ZBP1, SV2C, PCDH18, DNAJC8, RASSF1, ESRRB, NEMF, PAK1IP1, XPO4, SEPHS2, PTPRD, WDR3, CCDC6, ZC3H3, PTPRO, SYDE1, GNG8, MVB12B, LONP1, SF3A2, SNRPD2, CGNL1, NFKBIA, GAB2, UBR2, CDC23, MTMR1, CST3, POSTN, SOCS3, RCL1, PRKAR1A, NEK2, SNAPIN, LAMP1, PNPLA6, EDEM2, SELENOT, PIK3R1, NVL, S100A4, NPB, IFITM1, POLDIP3, CREM, IRAK1, RB1, BST2, PACSIN2, PTPRG, TXNDC5, UHRF2, SLC39A1, SORT1, NEK6, NLGN3, MAP2K2, TDG, NCAPG, MB21D2, SYNPO, ILK, KCNK16, NEDD8, POLR2A, MED26, UBE2E3, SUZ12, VDR, LMNA, SEC24A, UBA7, SLC9A1, SYVN1, SHBG, UBASH3A, SH3RF3, KIAA0232, LGALS9C, UBE3A, POP1, SERBP1, IK, WWP2, TNS2, RB1CC1, SPRY4, RBM14, TNNI1, RXRA, MVD, VIRMA, LDLR, OBSL1, MBD5, KCNJ9, ZNF688, U2AF2, VENTX, CCDC8, METTL3, NOC3L, TAX1BP1, PRELP, WTAP, NKD2, EPOR, TTC23, SYP, LY6E, TESK1, RPS6KA4, ZC3H14, HERC6, ST14, ZRSR2, IDH3B, SPSB1, UPK1A, HIF1A, FES, IFIT5, SNRPA1, VPS8, POLA2, RABGGTB, ATP6AP1, SET, TBP, VCAN, DCAF1, DDR2, VAPA, RAN, MAP2, ZNF467, TUBA1B, YY1, NFATC2IP, TRAF3, UFSP2, RUNX1, GNG10, MS4A1, TUBB3, SLIT1, RFC4, TRAT1, ELL3, ZNF483, SATB1, PRKAR2B, LTB4R, RAI14, VTA1, GALNT12, UBAP2L, ARRB2, ZNF696, PML, SSX3, STX1A, UBXN11, PSMA7, IFI27, KRT40, WASL, LEMD2, SOCS7, KDM2B, SLC30A2, SRGN, PELI1, APOH, MAN2B2, HRAS, TXN, ZNF512, SOX8, SEMA3F, IL4R, KRTAP10-1, PKM, PPP1CB, SMCHD1, IFIT3, PTPN22, GNG3, TMEM97, PAFAH1B1, PTBP1, RNASEH2A, RIC8A, CD69, RAE1, RNF123, TXNRD1, INHBB, YES1, CCN1, CSTB, ZNF574, MYO1D, GNG7, TBK1, MYH9, SSU72, TNRC6B, ROCK1, TFIP11, SIRPB1, TP53BP1, UTP11, MTERF4, NLE1, TSPAN2, TRPV4, KRTAP19-7, NRP2, PRKRA, PSME3, KAT2B, UMPS, PHACTR4, SRGAP2, VMA21, SYNCRIP, CDC50A, SPTBN1, RPL19, TERF1, PSMD2, H1-3, NUMA1, BAG3, RRP9, SPSB2, RPP38, JAK1, TINF2, VANGL1, NR3C1, SPATS2L, TRIM55, GTF2E2, ZCCHC8, NDUFA13, TEAD4, TRIM69, TPM3, TXNDC11, SAP18, UTP6, CPT2, RAB14, STUB1, STAT5B, TMPO, TXLNG, IFI6, PWP1, ACTA1, SFMBT2, PIAS2, PKD2L1, RDX, YBX1, SYNE1, KNG1, WDR36, TMTC4, USH2A, RANBP9, LGMN, EYS, NUP205, PRKCE, VPS25, ATG16L1, NCAM1, OTUD4, SLC38A5, XPO1, NTAQ1, IQGAP1, UPK3BL1, GULP1, RAD23B, ZNF34, HSPA5, KEAP1, TUBB1, PRKACA, H2AX, TRAPPC13, PDCD6IP, SNRNP27, FUT9, KIF3C, EXOSC8, PPP1R10, SSR4, SRA1, SOCS2, FBXO32, HDDC2, ZCCHC3, SMC3, TUBA1C, SNRPE, TMEM234, NIP7, SKP1, ITGB7, TFRC, SIRT2, ZSCAN12, SIN3A, STRBP, PRRC2A, TNFRSF1B, NRAS, NRM, UBA6, TCF12, PRDM1, VAV1, MAP4K4, LZTS2, PTK7, ITPRID2, LACRT, SLC30A8, GRHPR, NSD2, SLA, CCL3L1, STRN3, PRMT8, HSP90AB1, PKIA, ADGRG5, SP2, EPHA2, FURIN, GJA1, PLOD1, MYO6, SRBD1, RBBP4, CDH1, SUN1, TFDP1, MUC20, XAF1, ZAP70, SUMO1, NUP50, TRIM26, RBM8A, WDFY1, UBE2M, TP53RK, WDR43, SAAL1, ST6GALNAC3, GNG5, MAGI2, PHB1, RBFOX1, TUBB4B, CTSS, LLGL2, TRIM56, SIAH2, TSC22D3, SEH1L, NDFIP2, SNX15, PPIG, ZC3HAV1, FCGR3A, USP25, HEXIM1, RBPJ, CARNMT1, UFD1, SNX17, DUSP1, ZDHHC17, NPTX1, SSH1, PLXNB1, HOXD13, TMEM183A, PTGER3, PLN, SAT1, SYPL2, TUBA4A, TOM1, TMEM231, IRF9, CREG1, NUP37, LRP2, SPOCK3, UBXN1, MMP14, LUZP4, TNMD, FBXL12, MMP9, VPS72, SQOR, PWP2, RASA1, LARP4B, CGAS, SP110, PPP3CC, NCOA3, LYPLA1, HADH, PPM1K, TES, KRTAP4-2, GPC3, SOS1, RAB18, RPL18, KRTAP10-9, SNRNP200, GJA5, IFNA5, TRA, IFNA14, DHFR2, EGR1, TCEAL5, RNPS1, UBE2D3, ZRANB2, PNMT, TMEM132A, MYO19, KRT17, ZG16B, UBE2N, SDC1, SPOP, MAMDC2, TSG101, TCL1A, PPP1R14C, TP53, PPP1R16A, OAF, KDR, PREPL, PLP1, NOC4L, SNX6, USHBP1, NOP2, USP7, ZNF250, IL3, TK1, HSF2BP, LNX1, LMAN2, EID1, FOS, PSPC1, RPE65, MKI67, PRPF38A, CDC42, CHMP4B, RNF25, FUBP1, PPP4R3A, CENPE, PAPSS1, PTPN3, TFAP2D, RPH3A, MAPK1, KRTAP8-1, WDR33, HTRA3, SMC2, RRP12, TNNI2, ELOC, SUPT20H, DPPA4, GNG13, MAZ, SNRPF, TCAF2, SYNM, MMP3, RTKN2, HBEGF, CDCA3, ITM2C, TTR, RUNX2, MYC, RPS6KA3, PCMT1, TMEM216, UGP2, JUN, MAPK12, TIRAP, TERF2IP, SERPING1, LTBP4, TSPAN3, SMPDL3A, KRTAP10-3, STAB2, TOR1B, MITF, SERPINA12, ANXA2, SKAP1, STOM, TUBGCP2, LZTR1, USP19, IMP4, NRG1, RIC8B, MDFI, RPP30, PRKAA2, ANKHD1, LDLRAD3, SART3, LIN7C, PLCG1, TMEM209, PLOD3, UBE2D2, NPPA, SKIC3, ZBTB21, PRKCI, ZNF281, JUNB, SPICE1, NHP2, MAPK3, PDIA6, PYGB, RIN3, NPAS4, ZSCAN26, THRAP3, TUBB2A, GAPVD1, TPST1, STK3, SIT1, NUP160, TNIP1, PTHLH, SFN, TBL3, PSEN2, HCK, NCOA6, CLK1, MAPK8, SLC16A6, SCGB2A2, KLHL42, SHC3, SYK, DAB1, ORM2, TMEM11, SMAP2, NMRK1, SPI1, PPP1R9B, ALG3, TERF2, JAGN1, FBXO6, ROR2, PPP1R9A, LARP1, TYW1B, SHC1, DONSON, TMEM190, LYN, TRIP13, EEF1D, DYSF, PCBD1, HAGH, CTSD, KARS1, RPS7, MCL1, VIPR1, PRKCA, RCAN1, SUV39H1, ZDHHC9, RPS13, CTR9, LIMA1, TCERG1, IDO1, GBP3, PLAT, SLC16A8, CYLD, PRSS50, ZFP1, IARS1, NAF1, RANBP10, ZFYVE21, PLAU, MAPK14, STXBP1, DUSP23, SMARCE1, FAF2, ZBTB48, PSMC3IP, PCBP1, SAP25, CSNK2A2, ELL2, MED6, SFRP2, TNPO2, ZFP36, UBQLN1, DPP4, PIN1, SUPT7L, KIF23, RNF213, ODAD4, SOX10, SKIC8, STK11, SLIT2, TIMP2, SCARA5, LAMC3, ZC3H15, PNN, PMPCB, RCAN2, OSMR, PRKCQ, FTSJ3, GGPS1, FBXW7, HCFC1, WDR73, PACSIN3, TCP1, RHOA, ZBTB3, KRTAP10-7, ZIC1, PNMA1, RIOK1, PAX2, S100A6, RNF41, SON, RRP1, DDX60L, MYCL, SRPK1, RBM34, UTRN, TGM1, ZFP91, PUM3, RSL24D1, PFN2, MED17, SCGB1D1, RBM19, UNC45A, STS, VHL, MAP1S, CACYBP, USP8, SNX2, HSPB2, STAT4, ZNF124, GLO1, SYNJ1, YWHAQ, MYO18A, USP18, VEGFA, ST7L, PLEKHB1, YWHAG, PRKN, DDX60, GPR21, NT5E, INHBA, VASP, RPL5, PRDM10, SH3D19, ZFC3H1, THBS1, CHIT1, GRB2, NUCB2, IREB2, STING1, ZFX, SLMAP, VAMP3, PPP3CA, TRB, PALMD, FBXO7, HMMR, USP46, TEKT4, ZNF333, ERBB3, PACSIN1, VIM, RAD23A, TRIM22, PLXDC1, SPG21, FAM3C, NOP58, EFTUD2, GLI2, KLHL11, NCBP1, GNG4, TNPO3, VAPB, ZFYVE26, KDM2A, WDR1, CREB3L3, NMD3, TRIM28, NT5C2, LGALS8, KRTAP19-5, ABCD3, NXF1, CCL4, HARS2, PPP1R16B, GAN, ATP4A, XYLT1, TRIP12, PRMT3, RSRC1, RER1, INF2, RORA, KRR1, FSTL3, STAG1, TCF3, NAB1, MRGPRD, YY2, CHN2, ARRB1, FGFR4, PPAN, UGCG, ZYX, CD3D, WDR75, TRAP1, SP6, PSMD4, GBP5, TMTC3, RHCE, GOLGA2, KLF5, ZCCHC10, OSBPL8, TSPAN17, MID1, ITGB3, SUN2, PRSS21, CCT3, PPIL2, MCM3AP, TDO2, TUB, FXYD6, CCR3, TMED8, ZBTB38, PTPN11, TOP2B, ZFP36L2, IFIT2, ASB9, UBE3D, PROX1, RRP8, RNH1, RDH11, SEC63, LRRFIP1, FBXO4, USP36, DUSP5, SMARCA1, RAMAC, MOB3B, SOCS1, SLC22A16, PCGF2, UBE2A, TICAM2, VCP, TNIP2, TRIP4, IGFBP2, LIF, GDPD1, PIK3C2B, ZNF3, LENG1, FKBP6, PSEN1, MAG, ZPBP, RPF2, TSC22D1, EGF, VBP1, PFN1, VKORC1, USP22, XRCC3, RASL10B, HERPUD1, PRPF8, KLHL9, NUP188, MAGED1, RPL7L1, TFG, CD38, STARD9, IL9R, MEOX2, SERF2, CEACAM1, ZNF727, RBPMS, NME2, CSK, FOSL2, VCAM1, CCR5, RPS6KB2, PEX14, IGSF8, FGF7, TMOD3, GNAO1, PGM1, OPTN, LIME1, PDCD6, TFAP2C, NFATC3, VTI1B, MDM2, IL1RN, POLR2C, RGS3, ZNF516, TXNL4A, SYT1, UTF1, TAF5L, TIMP1, PDE4A, MPHOSPH8, LDHA, RFT1, S100A10, VSIG10L, OCIAD2, WDFY3, UBE4A, UTP3, SENP3, STK38, FKBP10, THBS2, TRMT2A, NUDT12, RND3, RBL1, RPL24, TNK2, HACD3, POT1, IL7R, PSG1, PTK2B, PGD, MEPCE, SP1, TPM2, CASQ2, PUS3, RNASE4, TGFBR1, USP24, VANGL2, TCF4, RPL7, PEG10, ZNF746, TIPE2, TTK, CTSB, NUDT8, PLRG1, ISG20, TOR1AIP2, UBR1, TRADD, TGOLN2, NFIX, NCOA2, PLD6, ZBTB4, EPB41L4B, PPP4R1, UBE2L3, ZNF792, EYA2, SERPINB5, FAT3, XRCC6, TEX264, NOP16, TMEM25, PRNP, XPNPEP1, PPM1A, CREB3, TRDN, STT3A, CD4, HMBOX1, NUP35, KLK2, USP17L2, GIMAP2, HSPA4, PLCD3, LARP7, ZYG11B, PCDHGC3, MRPL44, NUP93, TBC1D31, TNFRSF1A, ERAL1, TYK2, XRN1, LSM12, ZBTB32, RTP4, UPF2, MLH1, KCNJ6, PAK6, STC2, NUP85, ZMYM2, PPM1B, RGPD5, TRPV5, TMEM43, FUBP3, UBB, NQO1, YTHDF3, NCOA1, SQSTM1, SLC9A6, SVIL, SIRT6, METTL14, SLC35F3, GNAQ, GTF3C1, UBE2I, STAC3, UPF1, NKRF, MFAP3, NTRK1, TPR, CCL3, ZNF764, RPL36A, TF, RPS15, SNW1, TCEA2, LRP1, NSA2, IRF1, MOV10, ZNF71, TRIM11, SULF2, USP10, FLNA, DAXX, SUCO, SPCS1, TWIST1, RAC1, NOX4, SCHIP1, XAB2, MYO10, FBN1, PDHA1, MX2, MAFB, TRPM1, IL6ST, STK4, DLST, IRF2, NCOR2, LRRC25, PIAS4, TMEM147, NR2F6, TUBAL3, CREB3L1, SPAG9, TIMP4, PMPCA, KLHL22, PTPRH, ZBED1, IL2RG, UBE2H, IGFBP5, SRP68, RIPK2, TBL1X, TXK, NAA38, NPC2, XAGE1B, GNA13, SRM, PIGA, FXYD3, HMGCS1, SPRTN, RRAD, NUP62, SULT1C2, ITGB1, PIK3CA, PYM1, TLR9, RPL30, HDAC3, NPHP3, USP4, ESR1, OAS1, SENP5, NFKBIZ, PTEN, LAMTOR4, TBCD, URB1, UBE2QL1, LUM, PTPN6, LILRA3, DNAI2, GNA14, PPARG, SNCA, SMARCC1, POLR1H, NUP133, DBN1, COP1, SPRY2, USP49, NECAB2, GATA4, TPM1, RPF1, WASF2, URB2, NDE1, NCKAP1L, NR1I2, LTBP3, XPO5, PTGDS, LGALS9, UBE2E1, TMPRSS3, RPL10, NUCLEOLIN, EGFR, FOSB, PDZD8, RC3H1, S100A1, NFATC4, CDK9, UBC, ZNF587, RPA3, ZIC3, MAP1B, EAF2, NEDD4L, SSC5D, TFPT, TLX1, IFNA8, ELOB, SLC27A1, RNF7, SRP72, TCHP, CXCR3, GPATCH4, UFM1, PBX1, TNFRSF10C, TJP1, FZR1, ZSCAN9, CD5, PDIA2, RBM15, HS3ST2, DDI2, TIMM44, NOP53, RPS6, STAT6, PDE3B, ALDH16A1, SSX2IP, SGSM3, PLS3, MAPK7, USP13, ECE1, SCARA3, ELL, RARG, PRDX1, VASN, ERICH5, ZWINT, RELB, PDZD2, MRPL21, SHC4, C1S, EMC2, KHSRP, KAT2A, NEK7, MTMR12, ITGB5, SLC2A9, PJA1, TAGLN, JMJD4, PSMA1, RNF31, JAK3, CDK15, MANEAL, UBQLN4, UBN1, KLHL21, TGFB1, SKP2, IQCB1, DNAJA1, KIF11, PI4KA, IL18RAP, SUPT6H, FAM168A, PPP2CB, MATN4, IL3RA, INCENP, CTDSPL, PLA1A, CSF2RB, MAP2K7, HSD17B4, TAOK2, PDGFA, TPGS1, NUP153, PSMC5, GAP43, MYOC, IPO7, NRDC, ITGB2, VPS45, TNFSF8, MTNR1B, IKBKE, IRAK4, UACA, TBX2, PRKCZ, FBXW8, NCAPH, WRAP73, SDCBP, TSNAX, CEBPB, VWF, NEDD4, MAD2L1, VPS26A, DDX19B, UBE2D1, MRPL20, VPS35, SOAT1, THOC1, ZNF728, CNOT12, CXCL8, SMIM3, MED31, REL, USP9X, TPM4, NUP54, ANG, TEX10, TXNDC15, NOL10, PRR20A, NDUFS2, RAB27B, TP53BP2, TCTN3, DDIT3, PPP1R12B, CREB3L2, SURF1, PRMT6, NINL, PARK7, ESR2, RGS20, HNF1A, RPL27A, TRIM25, TOP3A, GPR25, TOP2A, GTF3C2, HNMT, CUL2, XRCC5, MRPL42, VPS33A, TMOD1, PTN, RAB7A, IFI16, PXDN, HSPA1L, CHD3, TRAF6, NEDD9, LCN2, NR4A2, ZNF266, PDAP1, PTPRJ, CD48, RGS17, SMARCB1, PPHLN1, ST7, TOLLIP, SUMO3, NUFIP1, HNRNPA1, GALE, USP15, PDGFB, SGK1, XK, NID1, IFI44L, PPM1D, WAS, PLAUR, NPM1, ADD2, MRPS35, ZC3H18, NEK9, RET, ZBTB35, ICAM1, TERT, PHF1, PFDN5, PDCD11, ODAPH, MTTP, IFNA21, NAT10, MAPK9, GTF3C3, PECAM1, NACA, PGAP2, MASP2, NR2F1, IL7, RRP1B, USP21, TRAF2, PRDX2, CUL7, FBXO30, WWP1, SLC22A5, PABPC1, ERBB2, TNFRSF10A, IL11, USP11, CRIPTO, VAC14, TNFRSF10B, DNAJB9, NUP98, NOL6, TLR4, SMYD1, SIRT1, RCOR3, SOCS6, CDCA4, TGFB1I1, SERP1, CBX6, SMARCA4, KCNK5, SNTG2, P4HB, SNRPB, TFF1, MX1, TRO, YWHAE, YWHAZ, COPB1, SMAD3, PPARGC1A, ISG15, CYP1B1, MAGI3, TRIM32, RCHY1, FBXO11, KRTAP10-5, LRRFIP2, NUP107, YEATS4, PHIP, RPS6KB1, CCR4, TRIOBP, RACK1, LRRC8C, PMVK, CD99, RPS5, EPAS1, APOL2, TLN1, KRTAP10-8, TRIB1, ZYG11A, NOD1, CAPZA2, GNGT2, RPA2, TBL1XR1, CILK1, HDAC6, PPBP, HNRNPLL, GTF2F2, NAGK, TBC1D15, VTN, PPT1, MGMT, ABRA, MAP3K1, PER1, PGRMC1, STIP1, SMARCC2, RIPOR2, PCNA, LAMA5, TANC2, NF2, WDR12, PRDX6, TRIM27, UTP20, IGSF1, STAT3, HSD17B10, SYT17, NDC1, TCEA1, MBNL3, MAP3K8, RSBN1, TYW1, NPR1, TAB1, ZNF595, JPH1, VIP, RBBP6, POP4, PRKCD, TUFM, RPS27A, ZNF638, ADAM12, QTRT2, UBR4, EWSR1, RACGAP1, TKT, NIFK, TGS1, MCM5, OSBP, PYCARD, IL6R, IL1R1, TRNP1, UBASH3B, ERRFI1, PLCG2, NES, MAFF, TRIM42, TNRC6A, TRIM51, LAS1L, RPS6KA2, WARS1, RASD2, HOXB9, SIGIRR, SH2D2A, NOL11, TNFSF13B, ZHX1, RNF32, NFAT5, PELP1, SMARCA2, SH3GL2, TARS3, MLIP, SCN1A, RNF4, CD3E, SERPINA5, RNF115, BLM, RPS6KA1, USF1, RBM3, RHOU, GLB1, UBQLNL, HOXD9, SPTY2D1, SUPT5H, NUP88, LRP8, NOTCH1, LGALS3, HOXB13, STARD13, TEAD2, SIRPA, PMP22, GTPBP6, MAPK10, SPTAN1, RRP7A, NFKB1, RBL2, GJA3, NFATC1, PITX1, PGA3, FMN2, USP20, USP32, SERTAD4, SEC24C, TRIM63, SNX1, TSTD2, PLP2, NBR1, PXN, RELA, SOX4, SH2D4A, NEU1, RBFOX2, TUBB4A, ADH1C, PRKAB2, IL1B, PAF1, LMO3, NUP43, RFFL, TNFSF11, PRPS1, THADA, NIN, NOC2L, SPN, PLA2G4A, NGDN, NOTCH2, GAMT, MAK16, HAPLN3, TENT2, MYD88, TAB2, MAST1, MMP7, MBD2, PLD1, TRAF7, SNRPC, PTK6, RHBDF2, SRC, MMP2, RUVBL1, NCR3, TMOD2, BTRC, TBC1D22B, NFYA, PLLP, RPS4X, IFNA2, TRPC4AP, FMN1, DAB2IP, SMAD1, XIAP, IL20RA, HNRNPL, IGF2R, NOL9, EP300, S1PR2, FREM2, PPP1R12A, NME7, PLD2, TXN2, DUSP3, TOP3B, GPR52, TFR2, DEF6, SCP2, SLC61A1, IRAK2, MTNR1A, LRRC1, RPA1, KIFAP3, HGD, LYAR, PUSL1, GPNMB, IL4, CFP, LGALS9B, HGS, ZNF488, HSPA1A, NELFB, TMEM128, H3C7, SLC39A11, GRIPAP1, PTPRB, VPS52, SEC14L5, NFE2L1, PPP2R1A, KRAS, TRAFD1, KHDRBS3, STAT1, SLA2, TMEM218, CDC73, STAT5A, TRIM29, RRS1, GPC1, SPARC, CTSL, NOS2, ADD3, PDE4DIP, RGS6, LARGE2, VARS1, SIPA1L1, ZNF133, YBX3, PRPF40A, SPDL1, NEFM, CARD8, IL5RA, UNC5CL, ECHDC1, DNAH17, TSPO, INPP5D, KCNS3, IL1RAP, RGPD8, SUPT16H, SSRP1, TUBB6, PTPRK, TFAP2A, STIL, MAVS, RXRB, PYHIN1, UTP15, SPATA18, LAMTOR5, LNX2, PAN2, PALM3, PTPRZ1, SMAD2, NDUFA7, SFPQ, TMEM214, LRRTM4, MSN, SP100, POM121C, ZBTB16, CD109, PCOLCE, MED28, NUP58, CXCL10, IL20, MAPK6, DDX51, TNNI3, ITGA4, TMSB4X, SLC39A10, TUBB, YTHDC1, LRP5, SPCS2, ZMAT2, SH3BP2, TAPT1, CCDC32, ZMYM6, KLHL28, RBX1, SMARCA5, CERS1, WWOX, POLR2B, S100A11, RANBP3, DMWD, PARP1, ROCK2, RBM25, EGR2, PHF14, PRPF3, NFATC2, CFAP57, CHD4, RASGRP3, SNU13, PIH1D1, RPS26, CCR8, ARG2, PPFIBP2, SMU1, SPEN, SLC15A3, RUNX1T1, INO80B, SMURF1, RFC2, TSPAN32, SREBF2, TNRC6C, KRI1, STXBP2, ZNF768, PI4K2B, BAG5, STAT2, ZNF18, SF3B4, YTHDC2, MPHOSPH10, PTPN1, CDK2, HTRA1, SDF4, PTPRC, ZZZ3, PRKCG, VCPIP1, SENP1, VLDLR, SERPINB13, MARK3, SPSB3, PCID2, RPL36, HTR3C, USP2, SLC1A5, RECQL4, SH3PXD2A, SLC4A7, SNAI1, KLF4, LAT, ZPR1, DDR1, RBM28, BRINP3, PNO1, TIAM1, USF2, EPB41L5, DDX31, PGK1, PRDX3, YWHAB, PDCL, ILF3, TOX3, REEP6, HNF1B, PES1, FYN, TGFA, NGB, PKNOX1, UBE2L6, PFDN2, PIK3R2, SUMO2
